Paper: PMC5861999
Source: Rummagene, which extracts columns of genes from supplementary tables. Genes are given as human symbols even where the study used another organism, and not in the table's order.

Column: jhype-36-809-s001.docx-1-Locus
Caption: Supplemental Digital Content
Genes (18): ADM, ATP2B1, EBF1, FES, FGF5, GOSR2, HFE, JAG1, MECOM, MOV10, PLCD3, PLCE1, PLEKHA7, SH2B3, SLC39A8, SLC4A7, ULK4, ZNF652

Column: jhype-36-809-s001.docx-2-Locus
Caption: Supplemental Digital Content
Genes (24): BDNF, CADM2, DNAJC27, FANCL, FTO, GNPDA2, GPRC5B, LINGO2, LRP1B, MAP2K5, MC4R, MTCH2, MTIF3, NRXN3, NUDT3, PRKD1, PTBP2, RPL27A, SH2B1, SLC39A8, TFAP2B, TMEM160, TMEM18, TNNI3K

Column: jhype-36-809-s001.docx-3-Gene
Caption: Supplemental Digital Content
Genes (30): ABO, APOA1, APOB, APOE, BRAP, CETP, CILP2, CYP7A1, DNAH11, FADS1, FRK, GPAM, HFE, HMGCR, HNF1A, HPR, IRF2BP2, LDLR, LDLRAP1, LPA, MAFB, MYLIP, NYNRIN, PCSK9, PPP1R3B, SORT1, ST3GAL4, TIMD4, TOP1, TRIB1

Column: jhype-36-809-s001.docx-4-Locus
Caption: Supplemental Digital Content
Genes (36): ABCA1, AMPD3, ANGPTL4, APOA1, APOB, APOE, ARL15, CETP, CITED2, CMIP, COBLL1, GALNT2, HNF4A, ILRUN, IRS1, LACTB, LCAT, LIPC, LIPG, LPL, LRP4, MC4R, MLXIPL, MVK, PABPC4, PDE3A, PGS1, PPP1R3B, SLC39A8, STARD3, TRIB1, TRPS1, TTC39B, UBE2L3, ZNF648, ZNF664

Column: jhype-36-809-s001.docx-5-Locus
Caption: Supplemental Digital Content
Genes (25): APOA1, APOB, APOE, CAPN3, CETP, CILP2, CTF1, CYP26A1, FADS1, FRMD5, GALNT2, GCKR, IRS1, KLHL8, LPL, LRP1, MAP3K1, MLXIPL, MSL2, NAT2, PINX1, PLA2G6, TIMD4, TRIB1, ZNF664

Column: jhype-36-809-s001.docx-6-Locus
Caption: Supplemental Digital Content
Genes (13): ADCY5, ADRA2A, CRY2, FADS1, G6PC2, GCKR, GLIS3, MADD, MTNR1B, PROX1, SLC2A2, SLC30A8, TCF7L2

Column: jhype-36-809-s001.docx-7-Locus
Caption: Supplemental Digital Content
Genes (36): ADAMTS9, ANK1, ANKRD55, ARAP1, BCAR1, BCL11A, CAMK1D, CDKAL1, CILP2, DCD, FTO, GRB14, HHEX, HMG20A, HMGA2, HNF1A, HNF1B, IGF2BP2, IRS1, JAZF1, KCNJ11, KCNQ1, KLF14, KLHL42, MC4R, NOTCH2, PPARG, PRC1, THADA, TP53INP1, TSPAN8, VEGFA, WFS1, ZBED3, ZFAND6, ZMIZ1
